Paper: PMC9265136
Gene lists read by software from the paper's tables and supplementary files (Rummagene). Names were converted to human gene symbols, whatever the organism studied; row order is not kept.

Column: cancers-14-03284.nxml--Name
Caption: degree algorithm plugin cytoHubba: CTNNB1, SPP1, COL1A2, COL3A1, SMAD3, SRC, VCAN, PKLR, GART, MRPS5 (**Table 1**)  Top 10 hub genes produced by protein–protein interaction network analysisCTNNB1SPP1COL1A2COL3A1SMAD3SRCVCANPKLRGARTMRPS5
Genes (10): COL1A2 COL3A1 CTNNB1 GART MRPS5 PKLR SMAD3 SPP1 SRC VCAN
